Paper: PMC3634489
Source: Rummagene, which extracts columns of genes from supplementary tables. Genes are given as human symbols even where the study used another organism, and not in the table's order.

Column: ijms-14-06205-s001.docx-0-BASIC_PART; ijms-14-06205-s001.docx-0-35s
Caption: specify the relative position of each GBpart in the assembly (see Figure 1b and **Table S1**)
Genes (5): TFF2, SUCO, MLC1, ERMAP, SLC7A4
